Source: Rummagene, which extracts columns of genes from supplementary tables. Genes are given as human symbols even where the study used another organism, and not in the table's order.

Genes (41): ACO1, ACOT7, AKR1B1, ARRDC5, ATIC, CARD11, CBLB, CD81, DKC1, ELP3, GAR1, GOT2, GTPBP3, IL18BP, IMP3, LIME1, LPAR5, MAGED1, MAP4K1, MCM3, NCALD, NELFCD, NUP133, PARP1, PEDS1, POLR3H, RAB11FIP3, RBM14, RUNX3, SBK1, SMARCAL1, SNU13, SPECC1L, THEM6, TMEM203, TSR2, YARS1, YTHDF1, ZBTB4, ZC3HC1, ZNF142
Column: v1.xml-Table_2-Unnamed_1; v1.xml-Table_3-Gene_Symbol

Paper: PMC4693618
